Paper: PMC6812510
Gene lists read by software from the paper's tables and supplementary files (Rummagene). Names were converted to human gene symbols, whatever the organism studied; row order is not kept.

Column: PMIC-19-1800315-s005.xlsx-Sheet1-Unnamed_1
Caption: Supporting Information  Click here for additional data file
Genes (753): ABCF1 ABLIM1 ABLIM3 ACACA ACSL3 ACTA1 ACTB ACTBL2 ACTG1 ACTN1 ADAM9 ADAR ADD1 AEBP2 AFAP1 AHNAK AHNAK2 AKAP12 AKAP13 AKAP8L AKT1S1 ALYREF ANK1 ANK2 APEX1 API5 APMAP APPL1 ARAF ARAP1 ARFGAP2 ARFGAP3 ARFGEF2 ARGLU1 ARHGAP10 ARHGAP22 ARHGAP29 ARHGAP31 ARHGDIB ARHGEF10 ARHGEF2 ARHGEF7 ARMCX3 ARPP19 ARRB1 ASMTL ATF2 ATP1A2 ATP2B1 ATP2B4 ATP6V0A2 ATR ATXN2 ATXN2L BABAM1 BAG3 BAG6 BAZ1A BCAR1 BCL2L2 BCLAF1 BCR BIN1 BRD2 BTF3 BUD13 BYSL C11orf96 C1orf52 CAD CALD1 CALM2 CALU CANX CAP1 CAPNS1 CAPZA2 CAPZB CAST CAV1 CAVIN2 CBL CBX1 CCAR2 CCDC6 CCDC86 CCN1 CCNY CCR7 CD44 CD99L2 CDC42EP2 CDK11A CDK11B CDK17 CDK2AP1 CDR2L CDS2 CDV3 CEBPZ CENPB CEP170 CETN2 CFAP43 CFL1 CHAMP1 CHD3 CHMP3 CIC CLIC4 CLMB CLNS1A CNBP CNOT12 COL4A1 COL4A2 COL5A1 COL9A2 COPB2 COPS7B COPS9 CRTC2 CSE1L CSMD3 CSNK2B CSRP1 CSTF3 CTBP2 CTDP1 CTNNA1 CTNNB1 CTNND1 CTSW CTTN CTTNBP2NL CYBRD1 DAP DBN1 DCAF8 DCHS1 DCP1A DDB2 DDX21 DDX42 DDX46 DDX47 DDX54 DHX16 DHX9 DIDO1 DIS3 DIS3L DIS3L2 DLST DNAAF10 DNAH6 DNAJC5 DNM2 DOCK10 DOCK6 DPYSL2 DPYSL3 DSTN DUT DYNC1H1 DYNC1LI1 DYNC1LI2 DYRK1A DYSF EDC4 EEF1B2 EEF1D EEF1G EEF2 EEF2K EFHC2 EFHD2 EFNB1 EFNB2 EFTUD2 EHD2 EIF1 EIF1B EIF2S2 EIF3B EIF3C EIF3J EIF3L EIF4B EIF4E EIF4EBP1 EIF4EBP2 EIF4G1 EIF4G2 EIF5A EIF5B EMD ENO1 ENSA EPB41L3 EPS15L1 ERG ESAM ESYT2 ETV6 FAM120A FARP1 FASN FAT1 FERMT2 FILIP1L FIP1L1 FKBP15 FKBP1A FLII FLNA FLNB FLNC FNBP1L FNTB FOXK1 FRMD4A FTH1 FUBP1 G3BP1 G3BP2 GAK GAPDH GBF1 GDI2 GFPT1 GID8 GIGYF2 GIPC1 GIT1 GIT2 GJA1 GNL1 GOLIM4 GPR85 GPX8 GSK3A GSK3B H1-5 H2BC11 H2BC18 HACD3 HADHB HCFC1 HCLS1 HDAC1 HDAC2 HDGF HDGFL2 HECTD4 HMGA1 HNRNPA0 HNRNPA1 HNRNPA1L2 HNRNPA2B1 HNRNPA3 HNRNPAB HNRNPC HNRNPH1 HNRNPH2 HNRNPK HNRNPM HNRNPU HNRNPUL1 HNRNPUL2 HS1BP3 HSF1 HSP90AA1 HSP90AB1 HSPA12B HSPA1B HSPA1L HSPA5 HSPA9 HSPB1 HSPG2 HSPH1 HUWE1 IFI16 IGF2BP1 IGF2BP2 IGF2R IL6ST ILF3 ILKAP INF2 ITSN1 JCAD JPT1 JUN JUND JUP KANSL1L KCTD12 KHDRBS1 KIF13B KIF19 KIF1C KLC1 KLC4 KPNA2 KPNA3 KPNA6 KRT18 KRT7 KSR1 LARP1 LASP1 LDHA LIG3 LIMA1 LMNA LOC102724594 LRBA LRRFIP1 LRRFIP2 LRRK1 LSM14A LTBP1 LUZP1 MACF1 MAP1A MAP1B MAP1S MAP2 MAP2K2 MAP3K11 MAP3K7 MAP4 MAP4K5 MAPK1 MAPK1IP1L MAPK3 MARCKS MATR3 MBD1 MCM2 MCM3 MEF2D MFAP1 MGST3 MICAL1 MINK1 MKRN2 MLF2 MLIP MMS19 MPHOSPH8 MPLKIP MPP1 MPRIP MPST MSANTD2 MTA2 MTMR10 MVP MYBBP1A MYCT1 MYEF2 MYH10 MYH11 MYH9 MYL12B MYL9 MYO18A MYO1B MYO1H MYO5A MYO9B NACA NACC1 NAP1L4 NAPA NAV1 NCAN NCK1 NCOA7 NDUFS2 NELFCD NEMF NES NFATC4 NFIB NFIC NIBAN2 NOL4L NOP56 NOP58 NOS3 NPAS3 NPEPPS NPM1 NQO1 NSFL1C NSUN2 NUCKS1 NUCLEOLIN NUDT10 NUFIP2 NUP160 OGFR OSBP OSBPL10 OXSR1 P4HB PA2G4 PABIR1 PABPN1 PACS1 PAIP1 PAK2 PAK4 PALLD PALM2AKAP2 PALMD PARP4 PARVA PAXX PCBP1 PCBP2 PCDH1 PCM1 PCNA PCNP PCYT1A PDAP1 PDHA1 PDLIM4 PDLIM5 PDLIM7 PEA15 PEAR1 PELP1 PFN1 PGAM1 PGAM4 PGK1 PGM2L1 PGRMC1 PGRMC2 PHB2 PHF6 PHLDB2 PHRF1 PI4KB PICALM PIEZO1 PIK3C2B PIN1 PIR PKLR PKM PLEC PLSCR3 PML PNN PNP POTEF POTEI POTEJ PPAN PPFIBP1 PPIAL4C PPIB PPIP5K2 PPP1R12A PPP1R18 PPP2R1A PPP2R5D PPP4R1 PPP6R3 PRCC PRKAA1 PRKAB1 PRKACA PRKACB PRKAR1A PRKAR2A PRKAR2B PRKCA PRKCH PRKCI PRKD2 PRP4K PRPF38A PRPSAP2 PRRC2C PRSS2 PSMD2 PSME4 PTBP1 PTDSS1 PTGES3 PTGFRN PTK2 PTPN12 PTPN14 PUM1 PWP1 PXN PYGB PYGL RAB11FIP5 RAB12 RAB3GAP1 RAD23A RAD23B RAE1 RALA RALY RANBP2 RANBP3 RANGAP1 RAP2C RAPH1 RASIP1 RAVER1 RBBP4 RBM10 RBM14 RBM17 RBM22 RBM25 RBM28 RBM3 RBM33 RBM39 RBM5 RBM8A RBMX RBMXL1 RCN1 RELL1 REPS1 RIPK2 RIPOR1 RMDN3 RNF113A RO60 ROBO4 RPL10 RPL14 RPL29 RPL31 RPL8 RPLP0 RPLP1 RPLP2 RPN2 RPS14 RPS15 RPS3 RPSA RRAGC RRAS2 RRM2 RSL1D1 RTN3 RTN4 RUNX1 S100A11 SAFB SAFB2 SAMD9L SAMSN1 SART1 SASH1 SCAF11 SCRIB SEC31A SEC61B SERPINH1 SF1 SF3B1 SH2D3C SH3KBP1 SHANK3 SHPK SHROOM4 SKIC2 SLC12A7 SLC25A4 SLC25A5 SLC25A6 SLC38A2 SLC4A7 SLC9A1 SLK SMARCC1 SNAP23 SNRNP70 SNRPF SNTB2 SNX1 SNX27 SON SORBS2 SORBS3 SORD SP100 SPAG9 SPATA31H1 SPTAN1 SQSTM1 SRC SRP72 SRPK1 SRPRB SRRM1 SRRM2 SRSF10 SRSF11 SRSF9 SSB SSR1 SSRP1 STARD3NL STARD9 STK10 STK24 STK25 STK26 STK39 STMN1 STRN4 STUB1 STX4 SUDS3 SUGP1 SUN2 SUPT6H SVIL SYNE1 SYNPO SZRD1 TAF5 TAGLN2 TANC1 TAX1BP1 TBC1D2 TBC1D4 TBC1D9B TBCB TCEAL3 TCF3 TCOF1 THRAP3 THUMPD1 TJP2 TKT TLN1 TMED2 TMEM245 TMEM87A TMEM87B TMPO TMSB10 TMSB15B TMSB4X TMX1 TNIK TNPO3 TNRC6A TNS1 TNS3 TOMM22 TOMM70 TOP2B TOR1AIP1 TP53BP1 TPD52L2 TPI1 TPM1 TRA2A TRA2B TRIM25 TRIM28 TRIM56 TRIOBP TRIP10 TRIP11 TRIP12 TTYH3 TUBA1A TUBA1C TUBA3E TUBAL3 TUBB TUBB1 TUBB2A TUBB2B TUBB4A TUBB4B TXNRD1 TXNRD3 TYW1 U2AF1 U2AF2 UBA1 UBA7 UBAP2L UBE2E3 UBE2J1 UBE2L3 UBXN1 USO1 USP10 USP24 USP5 UTP15 UVRAG VCL VDAC1 VDAC3 VIM VWF WAPL WASHC2A WASHC2C WASHC4 WBP11 WDFY3 WDR33 WDR36 WDR55 WDR70 WIPF1 WWTR1 YAE1 YBX1 YJU2B YLPM1 YWHAQ YWHAZ ZBTB49 ZC3H13 ZC3H4 ZC3HAV1 ZC3HC1 ZDHHC5 ZFP91 ZMYND8 ZNF14 ZNF326 ZNG1F ZRANB2 ZYX ZZEF1

Column: PMIC-19-1800315-s007.xlsx-Sheet1-Unnamed_8
Caption: Supporting Information  Click here for additional data file
Genes (205): ACOX1 ADAM15 ADAR AHNAK2 AIMP2 AKAP13 ANPEP ANXA11 ANXA2 AP3B1 APBA3 APEX1 APIP ARFGAP2 ARHGEF28 ARL2 ARSB ARVCF ATAD3A ATP5MJ BAG3 BCAR1 CAP1 CAPG CAV2 CAVIN3 CBR3 CCN2 CEP131 CEP170 CIAO3 CKAP4 CLIP2 COG3 COL18A1 CPNE1 CPPED1 CRAT CRYZ CUTA DHX57 DIDO1 DIPK1B DLGAP5 DRG2 DST ECHS1 ECI2 EFL1 ELP1 ELP2 ERAP1 EXD2 FAM114A1 FAM241A FLNB FN1 GBP1 GLCE GMPPB GNL3 GOT2 GSDME GSPT1 GSR GSTM3 GSTP1 GSTZ1 H6PD HCFC1 HEATR1 HEXA HHIP HMGN5 HSD17B7 HSPG2 IFI16 IFITM2 ITGA4 ITGAV ITPKB JCAD KRT19 LACTB LAMA4 LAMA5 LAMB1 LAMC1 LGALS8 LIMK2 LLGL1 LPP LRRFIP1 MACF1 MAN2B1 MAN2B2 MAP7D3 MAST4 MAVS MDN1 ME2 MED16 MMRN2 MMS19 MMUT MOGS MRM3 MRPL39 MSTO1 MTAP MTHFD1 MYG1 NAT10 NDUFA6 NES NHERF2 NOL9 NOP56 NPEPL1 NSFL1C NUBP2 NUDCD1 NUP133 PABPC3 PARP4 PARVB PCMT1 PDLIM1 PDLIM5 PDPR PELO PGGT1B PLA2G4C PLCG1 PLEC PLIN3 PLOD1 PLXNB2 PLXND1 PML PNP POLR1A PON2 PPFIBP1 PPP1R13L PREP PRRC2A PSMD13 PSMD9 PSME4 PTGFRN PTGS1 PTPN12 PTPRB RAB11FIP5 RABEPK RABGGTA RBM14 RRP7A SACS SAMM50 SART1 SCFD1 SCRN2 SDHA SEC14L1 SEC23B SFT2D3 SHMT2 SKIC2 SLC4A1AP SMTN SORBS3 SORD STK17A STRN4 SYNE1 SYNPO TANC1 TDP1 THBS1 TJP1 TJP2 TMA16 TMEM214 TMEM43 TMPO TNFRSF10D TNIK TOR1AIP1 TP53BP1 TRIM25 TUSC1 TXNRD2 UBAP2 UQCRC2 UTRN VWF WASHC2A WASHC4 WDR18 WDR55 WRAP53 YTHDC2 ZNF592

Column: PMIC-19-1800315-s003.xlsx-Sheet1-Unnamed_1
Caption: Supporting Information  Click here for additional data file
Genes (117): ADGRL4 ANGPT2 APLN ARHGAP11A ARHGAP18 ASPM BCAT1 BCL6B BIRC5 BMP4 BMP6 BMX CALCRL CALHM4 CCN2 CCNA2 CCNB1 CD93 CDC20 CDC6 CDH5 CDK1 CENPA CENPF CENPI CENPN CEP55 CKAP2 CKAP2L CLEC14A CLSPN DCAF12L1 DEPDC1 DIAPH3 DIPK1B DLGAP5 ECSCR ECT2 EDN1 EFEMP1 EHD4 ERCC6L ERG ESM1 EXOC6 F2R FAM124B FAM43A FOXM1 GALNT1 GDF3 GJD3 GNG11 GTSE1 H2BC9 H4C13 HECW2 HHIP HJURP HMGA1 HMGA2 HTR1B ICAM2 IGF2BP1 IGF2BP3 INSYN2B IQGAP3 KIF11 KIF20A KIF23 KIF4A L3MBTL3 LOXL2 LRRC8C LXN MCM10 MELK MMP1 MMP10 MMRN1 MPP4 MYCT1 N4BP3 NCAPG NEIL3 NES PDGFB PGF PIMREG PIR PRC1 PROCR PRR11 RALA RNASE10 ROBO4 RPS17 RRM2 SERPINE1 SHCBP1 SKA3 SLC7A11 SMAD1 SPC24 STEAP1B THBS1 TIE1 TK1 TM4SF18 TNFSF18 TNFSF4 TPX2 TXNDC5 VASH1 VEPH1 VWF XXYLT1

Column: PMIC-19-1800315-s006.xlsx-Sheet1-Supplementary_Information_S4_Madugundu_et_al_2018_Integrated_transcriptomic_and_proteomic_analysis_of_primary_human_umbilical_vein_endothelial_cells
Caption: Supporting Information  Click here for additional data file
Genes (129): ACAA1 ADAM17 ADAM9 AGA ALCAM APP ATP6AP2 BSG CACNA2D1 CALCRL CALR CANX CCN1 CD46 CD55 CD59 CD93 CD99 CDH13 CERCAM CLCC1 CNPY3 CNTNAP1 COL12A1 CRIM1 CTBS CTNS CTSA CUTA CXADR DCBLD1 DCD DDT DKK3 DNASE2 ECH1 EMC1 EMC7 ENG EOGT ERP44 ESM1 F11R FKBP11 FKBP9 GALC GDF15 GOT2 GRM7 GUSB HSP90B1 HYAL2 HYOU1 ICAM2 IGFBP4 IGFBP7 ITGA2 ITGB3 ITGB5 JMJD8 LAMA4 LAMA5 LMAN2 MAN2B1 MANF MCAM MCFD2 MMP1 MMP14 MMRN2 MPZL1 MYDGF NCLN NOMO1 NOMO3 NRCAM NT5E P3H3 P4HA1 P4HA2 P4HB PCDH11Y PDCD1LG2 PDIA3 PDIA6 PEAR1 PFKP PIGK PLOD1 PLOD2 POFUT1 POFUT2 POGLUT3 PPIC PPP1R14B PPT1 PRDX4 PRSS23 PSAP PTGS1 RCN2 RPN1 RPN2 SAR1A SDF2 SEMA6B SERPINE1 SLC39A14 TAPBP TCTN2 TGFB2 THBS1 TIE1 TIMMDC1 TIMP2 TM9SF4 TMED1 TMED10 TMED2 TMED3 TMED4 TMED5 TMED7 TMED7-TICAM2 TMEM132A TMEM87B TMX4 TOR1A UQCRH
